Paper: PMC12712876
Gene lists read by software from the paper's tables and supplementary files (Rummagene). Names were converted to human gene symbols, whatever the organism studied; row order is not kept.

Column: EJI-55-e70100-s001.docx-2-Target_Gene
Genes (10): ACTB CXCL10 IFI44L IFIH1 IFIT1 MX1 MX2 OAS2 RSAD2 SIGLEC1
